Paper: PMC5216730
Gene lists read by software from the paper's tables and supplementary files (Rummagene). Names were converted to human gene symbols, whatever the organism studied; row order is not kept.

Column: oncotarget-07-45398-s002.xlsx-Sheet1-Gene_Symbol
Caption: cell lines we found 2166 gene candidates showing at least 6-fold enhanced expression levels (**Supplementary Table S1**)
Genes (1087): FZD3, NR6A1, ENC1, CTAG2, ARHGAP31, TJP1, SHC4, C5AR2, TEX15, SCAND3, KCTD14, CAPN2, NUAK1, FST, DMRT2, MRAS, PCBD1, SESN1, CYP4B1, NPY, TST, FN1, PRKD1, ADCY1, PHLDA1, TSBP1, MLF1, LHFPL2, AK7, COTL1, FOXC2, CDC42BPB, LILRA2, WASF1, GRB14, PRKAA2, IFNA5, CD14, ABHD12B, BAIAP2L1, SHOX2, SELENOM, NLRP1, SULT4A1, NEK3, DISP2, PRRG1, ZFR2, LAMA3, ZNF215, CLU, DNAAF11, JAM2, ZNF165, IL36B, PTGR1, ATXN1, CD9, HEY1, ST6GALNAC3, ZNF630, RASAL2, CTIF, QPCT, ADAM9, ITGAV, NBEA, ELOVL2, TACR1, GPR158, TEX14, AMIGO2, APBA2, SGK1, IL22RA2, GOLIM4, ITGAD, COL12A1, CNGB1, UST, STEAP1, USP31, CA2, LRP6, FJX1, DOCK1, LAMB3, SERPINB7, DUSP5, CARD14, KRT18, ZNF236, HTR7, RYR2, SIX1, RTBDN, PLS3, ADAMTS6, PCDH7, ANGPTL4, THBS4, ADCY9, RBMS3, TRIB1, IL13RA1, MAOA, YPEL2, PDE4DIP, CORIN, PCDHGB6, GNAI1, PERP, LIFR, SWAP70, ACTN1, RPF1, COMMD10, IGFBP7, FUCA2, CFAP43, RAI14, PRUNE2, RIPPLY2, SCML1, MIB1, GYPE, SH3GL2, CBR1, HOXA5, CFAP91, KIF5C, TPP2, ZNF516, TPST1, CERS6, GABRB3, HOXD10, CDR2L, HOXB4, HOXC10, RUSC2, KLF4, TRPC4, FBXO25, MAGI1, SLC41A2, DTNA, GPR19, MERTK, PPIC, ABCC4, PCDHGB7, BDH1, PBX1, PCDH17, AHNAK, BOK, NRG1, SLC41A1, EFEMP1, GATA4, PPM1E, ABHD6, P3H4, FUCA1, GEM, KITLG, RHOBTB3, NLGN4X, CD302, HOXC9, RGS4, TPM1, CCDC50, ELAVL4, TEAD2, GUCY1B1, NCS1, STMN2, CTSV, ENKUR, SLC39A8, WNT5B, LAMP5, PRNP, MRPL41, BEST1, TRIO, DKK3, HOXB7, SRXN1, WFDC13, SCG2, PER3, MFAP3L, MYO1E, GPD1, TRPM3, EPHX4, AXL, SPP1, RGS12, CYP17A1, DHRS7, CTHRC1, DKK1, ITFG2, ACSL1, LPA, ZNF488, FOSL2, ULBP2, OPCML, LHX2, BTK, PHF21B, LGALS1, SLC2A8, GBP6, FSCN1, GNAS, FZD1, MCTP1, RAB6B, UCHL1, AVPR1A, RERG, SMR3A, DDAH1, ZNRF3, GNG12, ROR1, TMIE, FBXO17, ZYX, ADM, ADAMTS3, SOCS5, CACNA1G, EMILIN1, PALMD, TAS2R40, HEG1, MMP16, PTPRR, GLT8D2, SOX9, SIX4, DYNC2H1, WHRN, MEIS1, LAMC1, TPBG, CDKN2B, LHFPL6, ASAH1, PLAGL1, VCL, IL6ST, CABYR, TRIM7, MMP28, SRRM4, CHST3, MEF2C, CDC42EP2, IRF4, ATOH1, FPR2, DPYSL5, GPC1, PRKAG2, MGST3, AKAP12, MSRA, TGM2, PKP2, SEPSECS, THBS1, DZIP1, TANC1, HOXB2, NAV3, CDKN1A, MSX1, CPA3, PDGFRL, CACNB4, LOXL2, USP2, AP1S3, BHLHE41, ENPP1, DLX2, CPM, ZNF239, EPS15L1, PDE4B, MYLIP, GOLM1, ALK, BMAL2, STARD13, PLOD2, SESN3, CSF2RA, OSBPL6, GPER1, RAD9B, EAF2, AK3, RANBP9, ZDHHC11, CYP2J2, MECOM, NETO1, NUDT12, CCDC80, XK, TEK, CPNE8, AUTS2, IMPACT, RGS13, WWTR1, PMP22, CPEB2, TMEM132A, ZC3H4, IL18R1, TSPAN6, OSBPL10, METRNL, LTBP4, ITGA6, EVC, LDLRAP1, GLIS3, SH3PXD2B, ABCA3, PTHLH, SPATA6, TOM1L1, SERPINE2, DPYSL3, KCNG1, PTGIS, TLR6, CXCR2, HMGA2, ELK3, SLC6A15, RNF130, TBX22, PATJ, SLC22A4, GJA1, OGFRL1, RHOBTB2, NR2F2, MYO10, DHX35, TGFA, SERPINH1, EEF1A2, SPI1, EVI5, PDGFC, CTSL, NLRP11, KLHL22, PLPP2, SLC15A4, OSMR, SPIN2A, PARVA, MYO3B, FCRL2, INTU, EPHA3, ARHGAP32, PTGER3, AMOTL2, BEST3, HOXA9, ITGA3, HOMER3, ZNF300, ANKRD6, BRDT, P2RY12, APLP1, EPHA2, RHOB, MYO1D, FGF2, STEAP3, RAP1A, FRMD6, CRIM1, TENT5A, NFIB, MPDZ, PHKA1, FRAS1, KLF9, JAG1, MAP2, GPR87, WNT5A, DIO2, DSEL, PTPN21, SFXN5, GBX2, SYT1, KCTD15, SLC4A11, MSRB3, CAMK2B, CREB3L3, GAD1, UGT8, PTPRH, ADRB2, BDNF, PLPPR4, SNRPN, SASH1, SLC5A12, LGR4, SAT2, CYP51A1, GLRB, VPREB1, RNF150, AHNAK2, CSTF2T, CALD1, DIP2C, SEMA3C, TEAD4, SLC1A6, GHSR, FSTL5, SPON1, COL22A1, CDIP1, KCNMA1, NAV2, STC2, ITGB5, TFAP2A, TNS3, PPARG, DCBLD2, TCF4, ACAA2, CAP2, TBX18, LTBP1, PRIMA1, MYADM, PSD3, ME1, RASEF, BEX3, ARL11, DMPK, CLNK, ARHGEF12, KLK8, SGCE, MAGEA4, CRLF2, ADAM28, SNX7, LGALS8, COXFA4L3, CNRIP1, LAMC3, VAV2, LRRTM1, IRF5, FGF18, FOXC1, NIPSNAP3B, WNT3, ADGRL2, ETV1, NRIP3, OAT, CDKN2A, ADTRP, CNTN1, PDCL2, PITX1, SLITRK5, PTPRS, SLC25A13, POPDC3, G6PC1, ATRNL1, KLF11, EDNRA, NDST1, TNC, SIPA1L2, CTH, AGAP1, IFNA2, DRP2, IL18RAP, SKAP2, SGMS1, WDR35, EPHA5, SYTL2, CREM, HOXB8, KCNE2, CPE, MYL10, MYO6, COL27A1, COL8A1, CNN3, CA13, TEAD1, DAB2IP, SPATA20, DGKE, PLAAT1, FKBP10, NR1H4, GSN, EPHB2, ABCB6, PIERCE1, NFE2L3, SEMA6A, ZFYVE28, SLC35G1, MASTL, AGAP3, RAB31, LIF, MUC15, TRIM32, GRTP1, CFAP70, PRSS23, HOXA11, ARHGAP22, KCNT2, HLF, MEIS2, GCNT2, SERPINB6, HOXA1, CCL23, SLC8A1, AKR1B10, PPARGC1B, LRMDA, CYB5A, ENAM, HOXA3, OPN5, RPL4, HMOX1, CD44, CDC42EP4, CCN1, EGFR, LMNA, S100A10, CCND1, SERPINI1, NRG2, ACCS, HOOK1, MUC7, GPM6A, TCEAL9, FAAH, SMAD7, EDIL3, CEBPD, CCDC102B, BEX1, FERMT2, MBNL2, CXADR, G0S2, ADAM23, TACC2, MEAK7, ZNF532, TNFRSF25, WFDC2, OTUB2, ZNF425, SH3RF2, HECTD2, DBNDD2, NECTIN2, ITGA7, MAN1A1, APP, CAMTA1, PRKAR2B, MYL9, HOXB6, NR2F1, LAMC2, PDLIM5, UGGT2, FRMD4A, LAMB1, NT5DC1, DUSP1, LAMP1, PDLIM7, GGH, CBR3, OSBPL1A, BMP3, MYO1B, COL6A3, ANGPT1, BTRC, PLEKHG3, CXCL2, OLFML2A, NUDT14, ASXL3, MAP3K5, ADGRA3, PARVB, MET, HOXC6, CYSLTR1, DUSP23, BACE1, TMEM45A, CACNA2D4, PRKCZ, SAMHD1, ARFGEF3, PCDHGC4, NPFFR2, PLEKHH1, ANTXR2, SNX9, FOXG1, HBD, GIP, NEGR1, TRPC1, OR2B6, PPP1R9A, SPIRE1, SCRN1, BLVRB, BTBD7, CARD10, SELENON, KCNQ1, KCNJ8, ASAH2, PLXNA1, PLSCR4, PAQR5, FAM171B, MYH15, SNCA, SPRY2, SHBG, SLC36A1, ZNF257, CSMD1, KERA, GPR37, ANO3, LPAR3, SPIN3, NETO2, SNAPC4, EMP1, TRO, PRXL2A, GALNT1, RBM24, IL17RD, SCARF2, PHACTR2, HBEGF, MS4A4A, LIX1, SCUBE2, TRPC3, B4GALNT2, PHLDB2, CTAG1B, BCAR3, SLC1A2, ADGRL3, CLDN1, PPFIA2, DLC1, PTCHD1, SHTN1, SPA17, STOM, SRGAP1, SORBS1, SEMA3A, MTAP, ADGRG6, ENAH, ADAMTS5, IGF1, DGAT2, IL31RA, FGF1, BNC2, CSRP2, NECTIN3, SH2D1B, TMEM273, DMKN, HOXD1, WNT7B, PACRG, DEPTOR, MYOF, AOX1, CD22, UACA, WASF3, MYH1, MAN1C1, SH3RF1, PCSK2, EMP2, GULP1, CLCA2, YAP1, GPR3, SBF2, APOC1, CAST, PDE6B, HBM, VSTM1, NPDC1, TGFB2, SNAP25, GNPDA2, MECP2, ASTN2, SLC30A10, CRISPLD1, EFHC2, DSC2, F3, TFPI2, ELOVL7, P3H2, APOC2, BCAN, KIAA1217, TRIM44, S1PR5, PLCB4, SEMA4C, EHD4, PRXL2C, GALNT11, F2RL1, SLC39A14, TMEFF1, ANKS6, CCN2, LAPTM4B, MAGEA1, GPC6, COL4A6, KREMEN1, GABRA1, ETV5, DUSP16, BASP1, LIN7A, EPN2, BANK1, MAGEA3, DAB2, GHR, LYN, GLCE, SGPL1, MPP2, ARHGAP24, MGST1, RTN1, IL17A, FNDC3B, NTRK3, SOWAHC, COL11A1, ESR2, ANTXR1, LYST, PTCH1, PLK2, SLC19A3, SLC6A8, RAB3B, ZNF385B, RHBDF1, NALF2, CDS1, MMP19, SYNE1, HOXB3, TTN, SLC9A9, DNAJC6, UNC13B, SEMA6B, RFPL1, CAMK2D, CDH17, COL2A1, FAM20C, VEPH1, UBE2E2, LAMA2, SCPEP1, IL12RB2, FGF5, PTGS1, SERPINA1, SLC38A4, KRT15, SPART, CR1, GPR39, CUEDC1, KCNG3, SYCP2, CPB2, FCHSD1, RPL10A, SLIT3, SYK, WWC2, DLX4, BABAM2, LRRC31, CAPRIN2, FAM241B, CD68, KIRREL1, APBB2, RUNX2, KCNJ3, PMEPA1, NR4A1, CALHM3, PTPRG, CDC42EP3, HPSE, RNLS, MCOLN3, KCTD12, SAMD4A, CLEC7A, NHSL1, PFN2, FARP1, PDE1B, PAM, SNX24, BRSK2, TSPAN12, GAGE1, NAV1, TGFBR3, MAGEA12, B3GLCT, MBOAT2, TCERG1L, HEBP1, NLGN4Y, FZD7, ANXA1, FHL2, PLD1, GPD1L, EPB41L1, RNF128, TNFRSF12A, ADRB1, STX3, GPR161, OBI1, NNMT, ENHO, KIF9, BCAS1, ZNF503, ZEB2, TP73, GRID2, CNTNAP4, CKAP4, AK5, CTNNA2, EML5, SI, IL3, PCOLCE2, FGF20, CHN1, NDST4, PC, SPRY4, GAS2L3, PPARGC1A, B3GNT5, SLC7A2, DMD, FMNL2, ARSJ, GPRC5A, MS4A7, GABRG1, MICU3, GAP43, AP1M2, GP1BB, IRAK2, SOX3, PACSIN3, MICAL3, SLC6A13, HDAC9, ASAP3, MDH1B, KIF26A, TNFRSF10D, TBC1D16, PHLDA2, TTI1, NR3C2, COX8C, MIPOL1, WDFY3, KHDRBS3, SLC25A27, ROBO1, NELL2, RNF180, PALD1, COMP, DNAH5, GPC4, PTK2, DPP6, ASPH, COL4A4, DNM3, MCHR2, SLC15A1, KIAA0319, INPP4B, PNMA6A, CDKL5, SLC1A1, TRPS1, PRDM6, SLC4A4, SLC22A8, KANK1, MDGA1, ASZ1, SLC9A5, TRHDE, EBF1, KLHL29, SLC35D2, TAAR1, RHPN2, ARHGEF10, PROS1, KEL, CBS, ZNF208, HABP4, SLC44A1, PAPOLB, FAXC, SOX13, ZNF483, SQSTM1, VSTM4, LRRN3, ALDH3A2, TNFRSF10A, FGFRL1, MN1, SMTN, OLFM1, DST, BFSP1, CELSR1, GATA6, RUNX1, NRGN, SLC9A7, ATP1B1, SPESP1, SPAG1, PPFIBP1, INS, COL1A1, MYCN, CD59, TM4SF1, PLCE1, PRKAR2A, MICA, HOXA10, NT5E, TUSC3, TGFB1I1, SGK3, GNG11, NEUROG1, MS4A6A, ST3GAL6, MTUS1, ATP6V1C2, ST8SIA3, CHD1L, KIF13A, NOL4, RNF157, LACTB2, CDC14B, ZNF462, CSAG2, ITGA2B, STC1, GATA2, PCDHB5, CHMP1B, MAGEA6, TAF6L, SETBP1, TPTE, DPF3, NPTX1, NLGN1, ZIC1, ASAP2, PPP4R4, CTNND1, MTCL1, B3GALNT1, NR2F6, HOXA13, TNFRSF10B, PEG10, EPHA7, PTPDC1, PDLIM3, SLC2A6, RAB27B, POLR2B, BTG3, EVC2, HSPB1, POU3F2
